Paper: PMC4397186
Source: Rummagene, which extracts columns of genes from supplementary tables. Genes are given as human symbols even where the study used another organism, and not in the table's order.

Column: v1.xml-Table_1-Genes
Genes (16): FOS, MAP3K1, IFNG, RIPK2, IRF1, NFKB2, CXCL10, IRAK2, REL, IL6, IL1A, CSF2, NFKBIA, CSF3, HSPA1A, CCL2

Column: v1.xml-Table_2-Genes
Genes (17): IL1A, IL1B, CLEC4E, NFKBIA, TNF, NFKB2, FOS, CSF3, CXCL8, PTGS2, IL6, IRAK2, CSF2, TLR2, HSPA1A, IFNG, IRF1
